Paper: PMC3189742
Source: Rummagene, which extracts columns of genes from supplementary tables. Genes are given as human symbols even where the study used another organism, and not in the table's order.

Column: ijms-12-05672.nxml--Name
Caption: We summarized the important molecular markers resided on chromosome 17 and their biological significance (**Table 1**)  Molecular markers and their functions on chromosome 17ERBB2/HER2TOP2ARDM1P53BRCA1HIC-1TAU
Genes (5): BRCA1, MAPT, RDM1, TOP2A, TP53
